Gene lists read by software from the paper's tables and supplementary files (Rummagene). Names were converted to human gene symbols, whatever the organism studied; row order is not kept.

Genes (6): F3 F8 F2 F5 F7 ATP5PF
Column: microorganisms-03-00152.nxml--Population; microorganisms-03-00152.nxml--Isolate
Caption: Several genomic targets were mutated highly in parallel across the evolved F isolates (**Table 2**)  Parallel evolution at specific genomic targetsF1F2F3F4F5F6F7F8

Paper: PMC5023240
